Source: Rummagene, which extracts columns of genes from supplementary tables. Genes are given as human symbols even where the study used another organism, and not in the table's order.

Genes (12): AIM2, CAMKK2, CST1, CYP1B1, GINS4, HLF, HSPA8, LAMTOR5, RB1, SGK2, STC2, TMEM164
Column: 43556_2023_Article_142.nxml--Therapeutic_targets
Caption: identified, which respectively promote or inhibit ferroptosis, offering potential perspectives in cancer therapeutics (Tables **1**)  Updated therapeutic targets of ferroptosis in tumorsHBXIPIn vivo/In vitroHSPA8TMEM164CST1CYP1B1In vitroGINS4AIM2SNAI3-AS1Nrf2Ferrostatin-1p53R175HFeNPRB1SGK2STC2CAMKK2RUNX1-IT1HLF

Paper: PMC10577123
